Paper: PMC8507731
Gene lists read by software from the paper's tables and supplementary files (Rummagene). Names were converted to human gene symbols, whatever the organism studied; row order is not kept.

Column: cancers-13-04950.nxml--HGNC
Caption: node at the time of progression was analyzed by WES for more comprehensive testing (**Table 1**)  Somatic mutations captured by T200.1 and WES platformsPre_1 ST (FFPE) T200.1BRAFRAC1PIK3CAPOS1BRCA1XPO1NBNFLT3TSHRSETD2ATRMED12GABRA6
Genes (12): ATR, BRAF, BRCA1, FLT3, GABRA6, MED12, NBN, PIK3CA, RAC1, SETD2, TSHR, XPO1
